Paper: PMC11431004
Source: Rummagene, which extracts columns of genes from supplementary tables. Genes are given as human symbols even where the study used another organism, and not in the table's order.

Column: cimb-46-00625.nxml-Table_5-Target
Genes (11): STAT3 PTGS2 IL6 TP53 ESR1 MAPK3 EGFR IL1B TNF HIF1A SRC
